Gene lists read by software from the paper's tables and supplementary files (Rummagene). Names were converted to human gene symbols, whatever the organism studied; row order is not kept.

Genes (1055): A2M, AAMDC, AARSD1, AASS, ABCB8, ABCF3, ACACB, ACE, ACOT11, ACOT4, ACOT7, ACP5, ACSF2, ACTL10, ACTL6A, ADAM28, ADAM9, ADAMDEC1, ADAMTS2, ADAMTSL3, ADAMTSL5, ADGRE1, ADNP, ADO, ADORA2A, ADSS2, AGBL2, AGFG1, AGO1, AHDC1, AIDA, AK9, AKR7A3, ALAD, ALCAM, ALDH1A1, ALKBH2, ALOX5AP, ALYREF, AMIGO1, ANAPC5, ANAPC7, ANGEL2, ANGPT1, ANKRD18A, ANKS3, ANO6, AP1M1, AP1S3, AP3S2, AP4S1, APBB1, APH1A, APLP2, APOBEC3F, APTX, AQR, ARCN1, ARFIP1, ARG1, ARHGAP19, ARHGAP22, ARHGEF17, ARID3B, ARL2, ARMCX4, ARPP19, ASCC1, ASNS, ATAD3C, ATE1, ATF2, ATF3, ATG13, ATG16L2, ATG4C, ATIC, ATN1, ATOX1, ATP11B, ATP5PF, ATP7A, B3GALT6, B4GALT2, BARHL2, BATF, BAZ2A, BBS1, BBS2, BBS4, BCAP31, BCAS4, BCLAF3, BLK, BLNK, BLOC1S4, BLVRA, BMP3, BMX, BOLA3, BOP1, BRD3, BRD8, BRD9, BRINP1, BRSK1, BSN, BTD, BTN2A1, BTN2A2, BTN3A1, C14orf93, C17orf75, C1S, C1orf105, C1orf198, C3orf22, C4BPB, C6orf141, C6orf52, C8orf33, C8orf74, CA13, CA4, CACHD1, CACNA1C, CACNA1I, CACNB1, CACNG8, CALML4, CAMTA1, CARD19, CARD9, CARMIL3, CASP9, CATSPER1, CATSPER2, CBFA2T2, CBX3, CC2D2B, CCDC124, CCDC144A, CCDC174, CCDC78, CCL3L3, CCL5, CCNB2, CCNF, CCR3, CD151, CD160, CD248, CD6, CD68, CDC37, CDK10, CDK11B, CDK5RAP3, CDKN1C, CDPF1, CDR2L, CEACAM21, CEBPA, CELSR2, CENATAC, CEND1, CENPB, CEP43, CEP95, CERS5, CES1, CFAP184, CFL2, CHD9, CHM, CIAO3, CILK1, CLCN6, CLDND1, CLEC5A, CLIC1, CLK4, CLP1, CMTM3, CNGB3, CNKSR1, CNOT6, CNR2, CNTRL, COA6, COASY, COL4A4, COL5A2, COLQ, COMMD9, COQ10A, COQ8B, COX14, CPED1, CPM, CPNE5, CPSF7, CREB3L2, CREBBP, CRIP3, CST7, CSTB, CTAGE9, CTSF, CTSW, CUBN, CXCR4, CXorf65, CYB561D1, CYP1B1, DACT1, DAGLB, DAPK1, DBF4, DCAF4, DCPH1, DCPS, DCST2, DCTN1, DCTPP1, DDIT4L, DDX1, DDX24, DDX28, DDX49, DDX51, DET1, DFFB, DGKA, DGKZ, DHRS7, DHX15, DHX33, DHX37, DLD, DLEC1, DLG2, DMAP1, DNAAF19, DNAAF5, DNAI2, DNAJB13, DNAJC12, DNAJC14, DNHD1, DNM1L, DOK2, DOLK, DPAGT1, DPH1, DPYD, DRAM1, DRC3, DSE, DTNB, DUSP10, DUSP3, DUT, DVL3, DYNC2H1, DYNC2LI1, DYRK3, ECD, ECH1, ECHDC1, ECHDC2, EDEM2, EDIL3, EDN1, EEF1G, EEF2K, EEIG1, EEPD1, EFNA1, EFR3A, EFTUD2, EIF1AD, EIF2B4, EIF2B5, EIF3B, EIF6, ELAVL1, ELF3, ELF5, EMB, EMC8, EML3, EMP3, ENC1, ENDOG, ENO2, EPHA1, EPN2, ERCC8, ERI3, ERMARD, ERP29, ERV3-1, ETS1, EXOC3, EXOSC4, F2RL2, F5, FAHD2A, FAM110A, FAM110B, FAM111B, FAM162A, FAM171B, FAM174C, FAM177B, FAM209B, FAM217B, FAM234A, FAM234B, FAM241A, FAM3B, FAM53A, FANK1, FAR1, FASTKD3, FBXL20, FBXL5, FBXO2, FBXO39, FBXO8, FBXW5, FBXW9, FCGR2B, FCHSD1, FCMR, FCRL2, FERMT3, FERRY3, FFAR1, FGF5, FGF9, FGFBP3, FHL1, FHL3, FIRRM, FKBP11, FLNB, FLT3, FMNL3, FNBP1, FNIP2, FOXA1, FOXJ2, FOXN3, FOXRED1, FUNDC1, FUS, FUT7, FZD1, FZD2, GABRB3, GADD45GIP1, GAL3ST4, GALNT11, GALNT4, GAPDH, GAPVD1, GATAD2A, GBE1, GDA, GDPD5, GET1, GGA1, GLB1L3, GLMN, GLMP, GMFB, GNAO1, GOLGA2, GOLGA6L9, GON4L, GORASP2, GP6, GPATCH3, GPC2, GPI, GPR162, GRPR, GSTM4, GSTP1, GTF2H2, GTF2H4, GTSF1, H1-4, H1-7, H3C11, H3C7, H4C11, H4C6, HAAO, HARS2, HAS3, HAUS8, HBS1L, HCST, HDAC3, HEATR3, HECTD2, HGF, HGSNAT, HIC1, HIKESHI, HIP1R, HK3, HLA-DMB, HLA-DOB, HLA-DRB1, HLA-DRB5, HMOX1, HNRNPF, HOMER1, HOXC4, HPS6, HSCB, HTT, ICAM3, IDS, IER5L, IFI30, IFNGR2, IFRD2, IFT172, IFT46, IFT88, IGFBP4, IL10, IL2RG, IL5RA, INO80B, INPP5B, INSIG1, ITLN2, JKAMP, JUN, KANSL3, KCNA2, KCNB2, KCNE2, KCNH3, KCNH6, KCNJ14, KCTD12, KCTD17, KDM6B, KDM8, KEAP1, KHDRBS1, KIAA1671, KIN, KIZ, KL, KLHDC10, KLHL41, KLKB1, KLRC3, KPNA6, KREMEN1, KRTCAP3, KSR1, KTI12, KXD1, L3MBTL1, L3MBTL3, LARP7, LAS1L, LAT, LBR, LCMT2, LCN8, LDOC1, LGALS1, LGALS4, LHFPL2, LIG3, LILRA5, LILRA6, LIPN, LMBRD1, LMNA, LPAR6, LRFN3, LRIG1, LRP3, LRRC28, LRRC47, LTB4R2, LUC7L, LUM, LURAP1, LYPD1, LYZ, LZTFL1, MAFB, MAGED2, MAGI2, MAGIX, MAMDC2, MAN1B1, MAP4K2, MARCO, MATCAP1, MATK, MAZ, MCC, MCHR1, MCRIP1, MCTP1, MCTS1, MDGA1, MDK, ME1, MECP2, MEDAG, MEIG1, MEOX2, MERTK, MEST, METRN, METTL18, METTL25, METTL25B, METTL6, MFSD6L, MLH1, MLH3, MLST8, MMP13, MMP2, MMP24, MMP9, MMRN1, MORN4, MOV10L1, MOXD1, MPLKIP, MPP3, MROH6, MRPL13, MRPL2, MRPL48, MRPS28, MRRF, MS4A1, MS4A4E, MSANTD1, MSANTD3-TMEFF1, MSI2, MSR1, MT1E, MT1F, MTCP1, MTHFD2, MTMR12, MTX2, MUTYH, MYBL2, MYDGF, MYH3, MYH7B, MYSM1, MZF1, N4BP1, NAALADL1, NACC1, NANOS2, NAPSA, NAT10, NAXD, NBEA, NBPF1, NBPF12, NBPF26, NCBP1, NCBP3, NCSTN, NDUFA3, NDUFB7, NDUFS6, NECAB3, NEK9, NELFB, NELFCD, NET1, NFRKB, NFS1, NIP7, NKD1, NKPD1, NLRP1, NMD3, NRCAM, NRG1, NSG2, NSMCE4A, NUCB2, NUDT1, NUDT11, NUP88, NUTF2, OLA1, OR2C1, OR4A47, OR51V1, OR52M1, OR6J1, OR6P1, OSBPL10, OSBPL8, OSTC, OTOA, OTUD6B, OXR1, OXSM, P2RX5, P2RX6, P2RY11, P2RY2, PABPC4, PACS1, PAICS, PALS1, PAN2, PANO1, PARP6, PATE2, PCCB, PCDHGA10, PCNA, PCSK2, PDE9A, PDPR, PDZK1IP1, PELP1, PEX1, PGAM1, PGGT1B, PGLYRP1, PGM1, PHACTR1, PHACTR4, PHKG2, PHYH, PI4KB, PIGM, PIGO, PIM2, PIMREG, PKD1, PKP3, PLA2G15, PLA2G4A, PLA2G6, PLEC, PLEKHF1, PLK4, PLSCR2, PLXNA3, PNMA8B, PNOC, PNPLA7, POLA1, POLD1, POLD2, POLE, POLR1B, POLR1C, POLR2A, POLR2L, POM121C, PON2, POU1F1, PPIAL4C, PPIE, PPIL3, PPP1R10, PPP1R8, PRADC1, PRCD, PRCP, PRDX4, PRF1, PRKCE, PRKCG, PRNP, PROCA1, PRPH2, PRSS8, PSAPL1, PSD2, PSMA5, PSMB1, PSMD14, PSMD7, PSME3IP1, PTAR1, PTCD1, PTGER2, PTGFRN, PTPN5, PUS10, PYGL, PYROXD1, QSOX1, QTRT1, R3HCC1, RAB30, RAB39A, RAB40B, RAB5B, RABAC1, RABEPK, RAD23B, RAD9A, RAG1, RAP1GAP, RAPGEF5, RARG, RASGRP3, RASL10A, RBFA, RBM28, RBM47, RBM6, RBP3, RCCD1, RCSD1, RECQL, RELN, RETN, RFFL, RGR, RHO, RHOBTB2, RHOU, RHPN1, RINT1, RMDN1, RNASET2, RNF121, RNF144A, RNF146, RNF7, ROGDI, ROM1, RPA3, RPGR, RPGRIP1, RPL28, RPL35, RPL3L, RPP21, RPS28, RPS6KB1, RPUSD4, RRAS, RRM2, RRN3, RRP1, RRP8, RRP9, RUSC2, S100A5, S100P, S1PR4, SACK1A, SAMSN1, SCAMP1, SCAND1, SCAP, SCRN1, SDK2, SEC14L1, SEC61B, SELENOT, SEMA7A, SEPSECS, SERP2, SERPINB6, SERTAD2, SETD1A, SETD1B, SETD5, SETD9, SETDB2, SF3A1, SF3B2, SH2D4B, SH2D6, SH3KBP1, SHLD2, SIGLEC10, SIGLEC6, SIGLEC8, SIK3, SIL1, SIMC1, SIN3A, SIN3B, SINHCAF, SKI, SLC10A5, SLC22A5, SLC24A3, SLC25A27, SLC25A29, SLC25A30, SLC25A32, SLC25A40, SLC26A5, SLC27A2, SLC27A3, SLC2A8, SLC36A4, SLC38A2, SLC43A1, SLC44A2, SLC4A8, SLC5A6, SLC6A13, SLC9A1, SLC9A9, SLFN12, SLITRK4, SLX4, SLX9, SMARCC1, SMC1A, SMCO4, SMG5, SMN2, SMYD5, SNAP23, SNAPC2, SNORC, SNRPB, SNRPF, SNX15, SNX18, SOAT2, SOBP, SOX5, SOX7, SP2, SPAG8, SPANXN2, SPATS2L, SPDYE5, SPOCD1, SPOCK1, SPRED1, SPRED3, SRGAP3, SRRM2, SRRT, STIMATE, STK35, STK39, STON1, STRBP, STX10, STX17, STX2, SUCLG1, SULT1A1, SULT1A3, SUMO3, SUOX, SUPT5H, SUSD3, SUV39H2, SWSAP1, SYCP2L, SYN3, SYNPO, SYT17, SYVN1, TARS1, TBC1D3B, TBC1D8B, TBX19, TCAF2, TCF20, TCL1B, TCP10L, TCP11L1, TCTA, TCTN1, TESK1, TESPA1, TET3, TFEC, THAP8, THBS4, TIA1, TIMELESS, TLE2, TLR6, TM9SF1, TMEM120A, TMEM150A, TMEM164, TMEM176B, TMEM35B, TMEM38A, TMEM67, TMPO, TMTC1, TMTC4, TMX1, TMX3, TNF, TNFAIP3, TNFAIP8, TNFRSF10B, TNNT1, TNS4, TOMM40L, TOP3A, TOR4A, TP53BP1, TP53I3, TPBG, TPCN1, TPM2, TPP1, TRADD, TREML1, TRIM38, TRIM39, TRIM62, TRIM66, TRMT10B, TRPC3, TRPS1, TRRAP, TSPAN3, TSPAN31, TSPAN6, TSSK4, TTC38, TTC4, TTI1, TTI2, TTL, TTLL10, TTLL12, TTLL4, TTLL5, TUBGCP2, TXNDC11, TYW1, UAP1, UBAP1L, UBE2D4, UBE4B, UBR4, UCN, UFSP2, UQCC6, USP21, USP36, USP6, UST, UXT, VAMP2, VAMP5, VEGFB, VHLL, VOPP1, VPS13D, VPS25, VPS33B, VPS39, VPS72, VXN, WDR59, WDR97, WFIKKN1, WFIKKN2, WHRN, WRAP53, XCR1, XKR6, XPC, XPNPEP3, XPO5, YBEY, YJEFN3, YWHAH, ZBED2, ZC2HC1A, ZDHHC11, ZDHHC12, ZDHHC17, ZFP30, ZHX3, ZKSCAN8, ZMIZ1, ZMYM3, ZMYM6, ZMYND11, ZMYND8, ZNF138, ZNF18, ZNF180, ZNF213, ZNF221, ZNF233, ZNF318, ZNF320, ZNF334, ZNF341, ZNF346, ZNF354A, ZNF394, ZNF395, ZNF41, ZNF436, ZNF445, ZNF496, ZNF502, ZNF511, ZNF524, ZNF526, ZNF543, ZNF564, ZNF581, ZNF599, ZNF608, ZNF618, ZNF691, ZNF697, ZNF76, ZNF780B, ZNF8, ZNF81, ZNF827, ZNF841, ZNF878, ZNRF2, ZSCAN32, ZSWIM6, ZSWIM8, ZWILCH
Column: mmc3.xlsx-AMR_CMR_ENET_coding-name
Caption: Supplementary Material (Excel)

Genes (1960): AACS, AAK1, AARSD1, ABCA7, ABCB8, ABCC10, ABCD4, ABCF3, ABHD13, ABHD16A, ABHD3, ABRACL, ABRAXAS2, ABT1, ACACB, ACAD10, ACAD9, ACAP2, ACBD3, ACBD6, ACE, ACER3, ACIN1, ACOT11, ACOT4, ACSF2, ACSF3, ACSL3, ACSS1, ACTG1, ACTR2, ADA2, ADAM10, ADAM9, ADAMTS10, ADAMTS17, ADAT1, ADD1, ADGRE5, ADGRG5, ADNP, ADO, ADORA2A, ADPGK, ADPRS, ADSS2, AFF3, AGA, AGAP3, AGFG1, AGFG2, AGPAT3, AGPS, AIDA, AIF1, AK9, AKNA, AKT2, ALCAM, ALDH1A1, ALDH9A1, ALKBH6, ALYREF, AMBRA1, AMIGO1, AMZ1, ANAPC5, ANAPC7, ANGEL1, ANGPT1, ANKIB1, ANKLE2, ANKMY1, ANKRD11, ANKRD34B, ANKRD52, ANKS3, ANKS6, ANO5, ANO9, ANP32A, ANXA11, ANXA2R, ANXA5, AOPEP, AP1G2, AP1M1, AP1S1, AP1S2, AP3S1, AP3S2, AP4S1, AP5M1, AP5S1, APBA3, APBB1, APH1A, APH1B, APLP2, APMAP, APOBEC3F, APOL3, AQR, ARAP1, ARAP2, ARB2A, ARF6, ARFGAP1, ARFGAP2, ARFGAP3, ARFRP1, ARG1, ARHGAP17, ARHGAP30, ARHGEF1, ARHGEF17, ARHGEF2, ARHGEF7, ARID1A, ARID1B, ARID3A, ARID3B, ARL10, ARL15, ARL5A, ARL6IP5, ARLN, ARMCX4, ARPC2, ARPC3, ARPC4, ARPP19, ARRDC5, ARSD, ARSG, ASB6, ASB8, ASCC1, ASCC3, ASNS, ASXL1, ASXL2, ATF7, ATG12, ATG13, ATG16L2, ATG3, ATG4B, ATG4C, ATG7, ATOX1, ATP11A, ATP11B, ATP13A1, ATP2A3, ATP2B4, ATP5MC1, ATP5MC2, ATP5ME, ATP5PF, ATP6V0D1, ATP6V1A, ATP7A, ATPAF2, ATXN2L, ATXN3, ATXN7L1, ATXN7L2, AVL9, B2M, B3GALT6, B3GNT2, BACH2, BAIAP2, BASP1, BATF, BAZ2A, BBS1, BBS10, BBS4, BBS7, BCAP31, BCAS3, BCAS4, BCAT1, BCL7C, BCR, BET1L, BICRA, BLCAP, BLK, BLNK, BLOC1S4, BLVRA, BMX, BNIP2, BOD1L1, BORCS7, BPNT2, BRD8, BRD9, BRF1, BSDC1, BST2, BTBD1, BTBD19, BTD, BTN2A1, BUD23, BZW1, C10orf143, C14orf119, C17orf100, C19orf38, C19orf53, C1QA, C1QTNF3, C1orf162, C2CD2, C2CD2L, C2CD5, C3AR1, C3orf38, C5orf15, CA4, CAB39, CACNB1, CACNG8, CACUL1, CAPZA1, CAPZA2, CARD19, CARNMT1, CASK, CASP10, CASP5, CATSPER1, CATSPER2, CBFA2T2, CBR4, CBX3, CBX5, CC2D1B, CCDC120, CCDC186, CCDC32, CCDC43, CCDC57, CCDC69, CCDC82, CCDC97, CCL5, CCM2, CCNL2, CCR2, CCR3, CCT4, CCT6A, CD1D, CD22, CD247, CD2BP2, CD300E, CD36, CD3E, CD53, CD6, CD68, CD82, CD84, CD93, CDADC1, CDC25B, CDC37, CDC42SE1, CDC50A, CDC5L, CDC73, CDK10, CDK5RAP3, CDRT4, CDV3, CEACAM21, CEACAM6, CEBPA, CEBPB, CEBPD, CELF1, CENPB, CENPP, CEP104, CEP164, CEP43, CEP72, CEP89, CEP95, CEP97, CERS5, CERT1, CES1, CFAP92, CFL1, CFL2, CGAS, CHCHD1, CHCHD2, CHD9, CHFR, CHM, CHMP1B, CHMP4B, CHMP7, CHRNB1, CHST12, CHST2, CHST7, CHTF8, CHUK, CHURC1, CIAO3, CIDEB, CIITA, CISH, CITED4, CIZ1, CKAP4, CKLF-CMTM1, CLASRP, CLCN6, CLEC4A, CLEC4D, CLEC5A, CLK3, CLPTM1, CMIP, CMTM2, CMTM6, CMTM7, CNN2, CNNM3, CNNM4, CNPY3, CNR2, CNTRL, COA3, COA6, COASY, COG2, COG5, COL4A4, COMMD2, COQ10A, COQ10B, COQ4, COQ6, COQ8B, COQ9, COTL1, COX11, COX14, COX7B, COX7C, COX8A, CPNE1, CPNE2, CPNE5, CPSF2, CPSF4, CPSF7, CREB3L2, CREBBP, CREBRF, CREBZF, CRIP3, CRISP3, CRTC1, CRTC3, CRY2, CRYBG3, CRYZL1, CS, CSF3R, CSGALNACT2, CSK, CSNK1D, CSRP1, CST7, CSTA, CSTB, CSTF2T, CSTF3, CSTPP1, CTC1, CTSF, CTSS, CTSW, CTSZ, CUBN, CUL5, CUL9, CUX1, CXCR4, CYB561A3, CYB561D1, CYB5A, CYB5R4, CYBB, CYBC1, CYP1B1, CYTH1, CYTIP, DACT1, DAGLB, DAPK1, DAZAP1, DBP, DBR1, DCAF4, DCAF8, DCP2, DCPH1, DCTN1, DDB2, DDIT4, DDOST, DDX17, DDX19A, DDX21, DDX51, DDX55, DEGS1, DELE1, DENND1A, DENND1C, DENND2D, DENND3, DENND5A, DENND6A, DESI2, DFFB, DGCR8, DGKA, DGKZ, DGLUCY, DHRS1, DHRS7, DHX15, DHX30, DHX37, DIABLO, DIP2A, DIS3L2, DLD, DLEC1, DLEU7, DLGAP4, DLST, DMAP1, DNAAF5, DNAH1, DNAJA2, DNAJB14, DNAJC1, DNAJC13, DNAJC14, DNAJC7, DNASE2, DNHD1, DNM2, DNMT1, DNMT3A, DNTTIP2, DOCK2, DOCK8, DOCK9, DOK2, DOK6, DPAGT1, DPF2, DPH1, DPH3, DPP9, DPY19L1, DPY30, DPYD, DR1, DRAM1, DRC1, DRG2, DSE, DTNB, DTYMK, DUSP10, DUSP6, DVL3, ECD, ECHDC2, EDC3, EDC4, EDEM2, EDF1, EDRF1, EEF1G, EEF2, EEF2K, EEIG1, EEPD1, EFTUD2, EHMT1, EIF1AD, EIF2B4, EIF2B5, EIF2D, EIF3B, EIF4A3, ELAC2, ELAVL1, ELF3, ELMO1, ELMOD2, ELP6, EMB, EMC10, EMC8, EMILIN2, EML3, EMP3, ENDOV, ENO2, ENOSF1, EP400, EPDR1, EPHA1, EPHX2, EPN1, EPS15L1, ERAP1, ERC1, ERCC3, ERCC6L2, ERCC8, ERGIC1, ERGIC3, ERP27, ERP29, ERP44, ETAA1, ETFB, ETS1, ETV3, EVI2A, EVL, EXOC1, EXOC3, EXOC7, EXOC8, EXOG, EXOSC2, FADD, FAHD2A, FAM110B, FAM120A, FAM120B, FAM13B, FAM171B, FAM193A, FAM199X, FAM219B, FAM234A, FAM234B, FAM241A, FAM32A, FAM3A, FANCG, FAR1, FASTKD4, FBH1, FBXL20, FBXL5, FBXO28, FBXO33, FBXW2, FBXW8, FCGR2B, FCHO2, FCHSD1, FCMR, FCN1, FCRL1, FCRL2, FCSK, FEM1B, FEM1C, FERMT3, FERRY3, FGD2, FGD3, FGD4, FGL2, FH, FHIP2A, FHIP2B, FHIT, FIG4, FKBP11, FKBP2, FLI1, FLNB, FLOT2, FLT1, FLT3, FLT3LG, FLYWCH1, FMNL3, FNBP1, FNBP4, FNIP2, FOXK2, FOXN2, FOXP1, FOXRED1, FPGT, FPR1, FRA10AC1, FRG1, FUCA2, FUNDC1, FUS, FUT7, FYTTD1, FZD1, FZD2, G6PC3, GAB1, GADD45GIP1, GAK, GALNS, GALNT11, GALNT7, GALT, GANAB, GANC, GAPDH, GAPVD1, GBE1, GCA, GCNA, GDPD5, GET1, GGA1, GGA3, GGNBP2, GIMAP2, GIMAP4, GINM1, GIT1, GIT2, GLIPR1, GLUD1, GLYR1, GNA13, GNA15, GNAI3, GNAO1, GNAQ, GNB4, GNB5, GNLY, GNPAT, GOLM2, GOLPH3, GON4L, GORASP2, GOSR2, GPATCH3, GPBP1L1, GPC2, GPCPD1, GPD2, GPR107, GPR15, GPR160, GPR162, GPR52, GPR65, GRAMD1B, GRB2, GRHPR, GRK2, GSDMB, GSK3A, GSN, GSR, GSTP1, GSTZ1, GTF2E1, GTF2F2, GUCA1B, GXYLT1, GZMA, H1-0, H4C5, H4C6, HACD4, HADHA, HADHB, HAPSTR1, HARS1, HAS3, HAUS7, HAUS8, HBS1L, HCCS, HCK, HCST, HDAC3, HDAC7, HEATR3, HECW2, HELB, HEMK1, HEXA, HEXB, HGF, HGSNAT, HIBCH, HINFP, HINT3, HK3, HLA-DMB, HLA-DPA1, HLA-DRB1, HM13, HMBOX1, HMGB2, HMGCL, HMGN3, HMOX1, HNRNPA0, HNRNPF, HNRNPH2, HNRNPK, HNRNPUL1, HOXB3, HPCAL1, HPF1, HS2ST1, HSBP1, HSDL2, HTT, HVCN1, IARS2, ICAM2, ICAM3, IDI1, IDS, IER5, IER5L, IFI27, IFNGR1, IFNGR2, IFRD2, IFT172, IGHMBP2, IGSF6, IGSF9B, IKBIP, IKBKB, IL10, IL10RB, IL11RA, IL18BP, IL2RG, IL32, ILF3, ILKAP, IMPA1, INAFM1, INO80E, INPP4A, INPP5B, INTS11, IQCE, IREB2, IRF2BPL, ISG20, ITFG2, ITGA4, ITGAM, ITGAX, ITK, ITPR1, ITPR2, ITPRIPL2, ITSN2, IVD, IWS1, JAK2, JMJD7-PLA2G4B, JRKL, JUN, KANSL3, KAT6A, KAT7, KBTBD2, KBTBD6, KBTBD7, KCNA2, KCNAB2, KCNC4, KCNE3, KCTD12, KCTD13, KCTD5, KDM2B, KDM6B, KDM8, KHDRBS1, KIAA0319L, KIAA1143, KIAA2013, KIF1C, KIF21B, KIF5B, KIZ, KL, KLC1, KLC2, KLC4, KLHDC4, KLHL12, KLHL20, KLHL26, KLHL28, KLHL3, KLHL6, KLHL9, KMT2A, KMT2B, KMT2C, KMT2D, KRAS, KRIT1, KRTCAP2, KSR1, KTI12, KXD1, L3MBTL1, L3MBTL2, LACTB, LAMP1, LAMP2, LAMTOR3, LAPTM4A, LARP4B, LARP7, LAS1L, LASP1, LAT, LATS2, LBR, LCOR, LDLRAD4, LDLRAP1, LEF1, LEMD3, LETMD1, LGALS1, LGALS9, LIG3, LILRA5, LILRA6, LIN7A, LIN7C, LIPN, LLGL1, LMAN2, LMBR1L, LMBRD1, LMBRD2, LMF1, LMNB1, LPAR1, LPGAT1, LPL, LRCH3, LRIF1, LRIG1, LRR1, LRRC28, LRRC40, LRRC47, LRRC58, LRRN1, LRSAM1, LSM14B, LTB4R, LTB4R2, LTV1, LUC7L, LY75, LY86, LY9, LYZ, MADD, MAFB, MAGED2, MAN1B1, MAN1C1, MAN2A1, MAN2B2, MAP2K1, MAP2K7, MAP3K1, MAP3K12, MAP3K14, MAP3K2, MAP3K4, MAP4K1, MAP4K2, MAP4K4, MAPKBP1, MAPRE1, MARCO, MARK2, MAU2, MBD2, MBTPS1, MC1R, MCC, MCF2L2, MCM3AP, MCMBP, MCTP1, MCTS1, MDGA1, ME1, ME2, MEA1, MEAK7, MECP2, MECR, MED12, MED15, MED24, MED4, MEF2D, METTL16, METTL18, METTL22, METTL25B, METTL6, MFAP1, MFGE8, MFSD1, MFSD11, MFSD6L, MGME1, MGST3, MIB1, MICAL3, MIDEAS, MINDY2, MLLT1, MLX, MLYCD, MMACHC, MMP1, MMP24OS, MMP9, MMRN1, MMS19, MMUT, MOB1A, MOB4, MPHOSPH6, MPI, MPO, MPRIP, MPV17, MPZL2, MRGBP, MRNIP, MROH1, MRPL16, MRPL4, MRPL42, MRPL44, MRPL47, MRPL48, MRPL49, MRPL51, MRPS10, MRPS11, MRPS14, MRPS25, MRPS28, MRPS35, MRRF, MRTFA, MSANTD4, MSI2, MSL2, MSR1, MT1F, MTA3, MTCL2, MTDH, MTFR1L, MTG1, MTHFR, MTMR14, MTMR6, MTMR9, MTOR, MTR, MTRFR, MTSS1, MVB12A, MX2, MYCBP, MYDGF, MYH3, MYH9, MYL12B, MYO18A, MYO9B, MYPOP, MZF1, N4BP1, NAA40, NADSYN1, NASP, NAT10, NBEAL1, NBPF1, NBPF12, NCBP1, NCBP3, NCF4, NCOR2, NCSTN, NDRG2, NDUFA1, NDUFA10, NDUFB11, NDUFB8, NDUFS6, NDUFS7, NDUFS8, NECAB3, NECAP1, NECAP2, NEK9, NELFA, NELFB, NELFCD, NEU1, NEU3, NFATC1, NFIC, NFIL3, NFRKB, NFS1, NFYC, NHLRC2, NIPSNAP2, NISCH, NIT2, NKD1, NLE1, NLRC4, NLRC5, NLRP1, NMD3, NOC2L, NOD1, NOL4L, NONO, NRDE2, NRG1, NRIP1, NSUN2, NUAK2, NUDC, NUDCD3, NUDT15, NUDT2, NUMA1, NUMB, NUP210, NUP58, NUP88, NUP98, NUS1, NUTF2, NXF1, OAS3, OAZ2, OBSCN, ODF2, OGG1, OGT, OLR1, OR52K2, OSBPL10, OSBPL5, OSBPL7, OSBPL8, OSTC, OSTF1, OSTM1, OTUD1, OTULINL, OVGP1, OXR1, P2RX4, P2RX5, P2RY2, P4HTM, PABPC1L, PABPC4, PABPN1, PACS1, PACS2, PAFAH1B1, PAFAH1B2, PAICS, PAK4, PAN2, PANK2, PARP12, PARP15, PARP6, PARP8, PARP9, PBRM1, PCBD2, PCBP2, PCBP3, PCK2, PCNA, PCNX1, PCSK7, PDCD5, PDCD6, PDE1B, PDE8A, PDHB, PDK3, PDLIM2, PDPR, PDRG1, PDS5B, PDSS2, PDXDC1, PDZK1IP1, PEF1, PELO, PELP1, PEX1, PEX13, PEX26, PFDN2, PFDN5, PGAM1, PGD, PGGT1B, PGK1, PHACTR1, PHACTR4, PHF12, PHF3, PHF5A, PHIP, PHKG2, PHYKPL, PI4K2B, PI4KA, PI4KB, PIAS3, PIGBOS1, PIGL, PIGO, PIGS, PIK3AP1, PIK3C2B, PIK3CG, PIK3R5, PIKFYVE, PIN1, PITPNC1, PITPNM2, PITRM1, PJA2, PKM, PKN2, PLA2G15, PLA2G4A, PLA2G6, PLBD1, PLBD2, PLCG1, PLEC, PLEKHF1, PLEKHO1, PLIN3, PLK1, PLOD1, PLP2, PLXDC2, PLXNA3, PLXNC1, PMF1, PML, PMPCA, PMVK, PNN, PNPLA8, POGZ, POLA2, POLE, POLG2, POLR1A, POLR1B, POLR1C, POLR1F, POLR2A, POLR2L, POLR3D, POLR3E, POM121C, POMT2, POU2AF1, POU6F1, PPCDC, PPFIA1, PPIB, PPIE, PPIG, PPM1B, PPM1F, PPM1G, PPP1CC, PPP1R12C, PPP1R13B, PPP1R3D, PPP1R3F, PPP1R8, PPP2R1A, PPP2R2D, PPP2R5A, PPP4R2, PPP4R3B, PPP6R1, PPRC1, PPT1, PRADC1, PRDM11, PRDM15, PRDX3, PRDX4, PRDX5, PRF1, PRKAA1, PRKAG2, PRKCD, PRKCE, PRKRIP1, PRMT2IP, PRMT7, PRNP, PROCA1, PROSER3, PRPF3, PRPF40A, PRPF6, PRR12, PRRC2B, PSAP, PSD4, PSMA5, PSMB1, PSMB3, PSMB4, PSMB8, PSMD11, PSMD14, PSMD9, PSME1, PSMG4, PSTK, PTAR1, PTCD2, PTDSS1, PTEN, PTGER2, PTGER4, PTGFRN, PTGS2, PTPN6, PTPN7, PTPN9, PTPRC, PTRHD1, PTTG1IP, PTX3, PUDP, PUS1, PUS10, PWWP2A, PXN, PYGO2, PYROXD2, QPCT, QTRT1, RAB10, RAB11FIP1, RAB1A, RAB21, RAB27B, RAB2A, RAB30, RAB32, RAB33B, RAB39A, RAB3GAP2, RAB4B, RAB5B, RAB8B, RABAC1, RABEPK, RABL2A, RABL2B, RABL6, RAD23B, RAE1, RAI1, RALB, RALY, RANBP1, RANBP3, RANBP6, RANGAP1, RAP1GAP, RAP2B, RARG, RARS2, RASA2, RASGEF1A, RASGRP3, RAVER1, RBFA, RBM14, RBM14-RBM4, RBM15B, RBM28, RBM33, RBM47, RBM6, RBP7, RCCD1, RCSD1, RECQL, REEP5, RER1, RERE, RESF1, RETN, RFFL, RFT1, RGL4, RGS12, RHBDF2, RHOA, RHOU, RIF1, RILPL2, RIN3, RIOK2, RIPOR2, RLIM, RMDN1, RMDN3, RMI1, RMND5B, RNASE6, RNASEH2C, RNASET2, RNF113A, RNF121, RNF138, RNF144A, RNF168, RNF20, RNF213, RNF216, RNF220, RNF24, RNF31, RNF4, RNF7, RNPEP, RNPS1, RO60, ROCK1, ROGDI, RP2, RPA3, RPAIN, RPL23, RPL27, RPL30, RPL37, RPL3L, RPL8, RPN1, RPRD1A, RPS15A, RPS16, RPS6KA3, RPS6KB1, RPTOR, RPUSD4, RRAGC, RRAS, RREB1, RRP1, RRP36, RRP8, RRP9, RSBN1L, RSKR, RTCB, RTRAF, RUBCN, S100A12, S100A4, S100A8, S100A9, S100P, SACK1A, SAFB, SAMD4B, SAMSN1, SAMTOR, SAP30, SARM1, SART1, SAT1, SCAF11, SCAMP2, SCAND1, SCAP, SCARB2, SCCPDH, SCFD1, SCFD2, SCLY, SCMH1, SCML4, SCRN2, SDCBP, SDCCAG8, SDHD, SDK2, SEC13, SEC14L1, SEC24B, SEC31B, SEH1L, SEL1L3, SELENOT, SELENOW, SELPLG, SEMA4D, SEPHS2, SEPSECS, SERBP1, SERINC1, SERINC3, SERINC5, SERPINB1, SERPINB6, SETD1A, SETD1B, SETD5, SETDB1, SETDB2, SF1, SF3B1, SF3B2, SF3B5, SFI1, SFSWAP, SFXN2, SGMS2, SGSH, SGSM2, SGTB, SH2B1, SH2D2A, SH2D3A, SH3GL1, SH3KBP1, SHFL, SHISAL2A, SHLD2, SHMT1, SIDT1, SIGIRR, SIK3, SIMC1, SIN3A, SIN3B, SIPA1L3, SIRPB2, SKAP2, SKI, SLA, SLAIN2, SLC16A13, SLC16A6, SLC16A7, SLC17A5, SLC22A5, SLC23A2, SLC25A29, SLC25A30, SLC25A40, SLC25A44, SLC25A45, SLC25A46, SLC25A5, SLC2A1, SLC30A1, SLC30A7, SLC35B3, SLC35D2, SLC35E2B, SLC35H1, SLC36A4, SLC38A10, SLC38A2, SLC39A11, SLC43A3, SLC44A1, SLC44A2, SLC4A8, SLC71A1, SLC71A2, SLC9A9, SLCO4C1, SLITRK4, SLPI, SLTM, SLX4, SMAD3, SMARCA4, SMARCC2, SMC5, SMCO4, SMG5, SMG6, SMG9, SMIM13, SMIM15, SMIM7, SMU1, SMYD4, SMYD5, SNAP23, SNAPC4, SNRNP48, SNRPA1, SNRPB, SNRPF, SNX15, SNX18, SNX2, SOCS5, SP140L, SP2, SP3, SPCS3, SPG11, SPG7, SPOCK2, SPOPL, SPRED1, SPRTN, SPRYD4, SPTAN1, SPTLC1, SPTSSA, SRBD1, SRCAP, SREBF2, SREK1IP1, SRF, SRGAP3, SRGN, SRP14, SRP68, SRP9, SRRM2, SRRT, SRSF1, SRSF4, SSB, SSR3, ST3GAL2, ST6GAL1, ST6GALNAC3, ST8SIA4, STAM2, STARD5, STK17B, STK25, STK35, STK39, STOML1, STON1, STRADA, STRBP, STRIP1, STRN4, STS, STT3B, STX12, STX17, STX18, STXBP5, SUFU, SUGP1, SUGP2, SUMF1, SUN1, SUOX, SUPT5H, SUSD6, SVIL, SYMPK, SYNCRIP, SYNJ1, SYNPO, SYT17, SYTL1, SYVN1, SZT2, TACC3, TADA2B, TAF6, TAF7, TAMM41, TAOK1, TAS2R3, TAS2R4, TBC1D10A, TBC1D17, TBC1D22A, TBC1D9B, TBL2, TBX19, TCAF2, TCF25, TCF4, TCF7, TCFL5, TCOF1, TCP11L1, TCTN1, TDRD7, TECR, TESPA1, TFAP4, TFB2M, TFEB, TFEC, TGFBR1, TGOLN2, THAP1, THEM4, THOC5, TIA1, TIMM50, TIMP2, TIPE1, TIPE2, TJAP1, TLE4, TLE5, TLR4, TLR8, TM9SF3, TM9SF4, TMA7, TMED2, TMED3, TMED7, TMED9, TMEM106A, TMEM116, TMEM134, TMEM167A, TMEM168, TMEM170B, TMEM184C, TMEM201, TMEM203, TMEM214, TMEM222, TMEM268, TMEM33, TMEM38A, TMEM41A, TMEM63A, TMEM8B, TMF1, TMPO, TMSB10, TMSB4X, TMTC1, TMTC4, TMX1, TMX3, TNFRSF10B, TNFRSF13C, TNFRSF25, TNK2, TNKS2, TNPO1, TNRC6B, TOM1, TOM1L2, TOMM22, TOP3A, TOPBP1, TP53BP1, TPCN1, TPD52L2, TPM3, TPMT, TPP1, TPR, TRAF3IP3, TRAF5, TRAM2, TRAP1, TRAPPC10, TRAPPC9, TREML1, TRIM14, TRIM21, TRIM33, TRIM62, TRIM66, TRIO, TRMT10B, TRMT10C, TRMT2B, TRMT44, TRMU, TRPS1, TSC2, TSEN2, TSHZ1, TSLIG2, TSNAX, TSPAN14, TSPAN3, TSPAN31, TSPAN5, TTC31, TTC33, TTC7A, TTC9, TTLL3, TTLL4, TTLL5, TUBA1A, TUBGCP2, TUBGCP3, TUBGCP4, TUBGCP6, TUFM, TUT4, TWF2, TXNDC9, TYSND1, UAP1, UBA1, UBA6, UBAP1L, UBAP2L, UBC, UBE2D4, UBE2E2, UBE2I, UBE2J1, UBE2L6, UBE2Z, UBE3B, UBFD1, UBLCP1, UBR4, UBTD1, UBTD2, UBTF, UCHL5, UCP2, UEVLD, UFL1, UGCG, ULK4, UNK, UPF2, UPF3A, UQCC1, UQCC2, UQCC5, UQCRFS1, UQCRH, URGCP, USE1, USP1, USP10, USP21, USP36, UST, UTP18, UTP3, UXS1, VAC14, VAMP1, VAMP2, VAMP3, VAMP5, VAV1, VBP1, VEZF1, VILL, VIPR1, VNN1, VOPP1, VPS13D, VPS18, VPS25, VPS26C, VPS33B, VPS35L, VPS37C, VPS39, VPS4B, VPS51, VPS53, VPS54, VPS72, VRK2, VRK3, WBP2, WDR1, WDR27, WDR43, WDR45B, WDR59, WDR91, WDTC1, WIZ, WNT2B, WRAP73, WRNIP1, WWP2, XKR6, XKRX, XPNPEP3, XRN2, XYLT2, YARS1, YBEY, YIPF5, YTHDC1, YWHAG, YWHAH, ZBTB11, ZBTB6, ZC2HC1A, ZC3H18, ZC4H2, ZDHHC17, ZDHHC24, ZDHHC7, ZDHHC8, ZFR, ZFYVE21, ZFYVE28, ZHX2, ZKSCAN4, ZMAT3, ZMIZ1, ZMIZ2, ZMPSTE24, ZMYM6, ZMYND8, ZNF106, ZNF142, ZNF160, ZNF213, ZNF275, ZNF281, ZNF282, ZNF320, ZNF337, ZNF341, ZNF346, ZNF354A, ZNF395, ZNF41, ZNF43, ZNF444, ZNF445, ZNF449, ZNF486, ZNF496, ZNF526, ZNF544, ZNF585B, ZNF599, ZNF608, ZNF609, ZNF611, ZNF622, ZNF697, ZNF699, ZNF7, ZNF70, ZNF700, ZNF74, ZNF746, ZNF76, ZNF770, ZNF784, ZNF785, ZNF8, ZNF808, ZNF83, ZNF830, ZNF841, ZNF862, ZNF875, ZNF879, ZNRF2, ZPR1, ZRSR2, ZSCAN25, ZSCAN5A, ZSWIM6, ZSWIM8, ZWILCH, ZXDC
Column: mmc3.xlsx-AMR_CMR_DEseq2_coding_non_codin-name
Caption: Supplementary Material (Excel)

Paper: PMC7569686 (part 3 of 4)
